Paper: PMC10963262
Source: Rummagene, which extracts columns of genes from supplementary tables. Genes are given as human symbols even where the study used another organism, and not in the table's order.

Column: 41562_2023_Article_1781.nxml-Table_1-Gene
Genes (6): TANK, ARMH3, NMT1, GABBR1, FBXL17, MCTP1

Column: 41562_2023_1781_MOESM4_ESM.xlsx-Supplementary_Table_6-Unnamed_3; 41562_2023_1781_MOESM4_ESM.xlsx-Supplementary_Table_6-Unnamed_12
Genes (12): C1QL1, NMT1, KIAA0825, PGBD1, GABBR1, DCAKD, ZNF391, ZKSCAN3, ZSCAN31, ZSCAN23, ZKSCAN8, ZSCAN9

Column: 41562_2023_1781_MOESM4_ESM.xlsx-Supplementary_Table_15-Unnamed_13
Genes (7): GABBR1, FBXL17, ZKSCAN4, TANK, ARMH3, NMT1, MCTP1

Column: 41562_2023_1781_MOESM4_ESM.xlsx-Supplementary_Table_16-Unnamed_13
Genes (9): EFTUD2, KCNIP2, FBXL17, FGF8, HPS6, HIGD1B, ARMH3, GBF1, OGA

Column: 41562_2023_1781_MOESM4_ESM.xlsx-Supplementary_Table_17-Unnamed_17
Genes (11): EFTUD2, HIGD1B, MCTP1, FBXL17, OGA, PITX3, ARMH3, NMT1, GABBR1, TANK, GBF1
